Paper: PMC9886283 (part 49 of 238)
Gene lists read by software from the paper's tables and supplementary files (Rummagene). Names were converted to human gene symbols, whatever the organism studied; row order is not kept.

Column: Table1.XLSX-target_module_up_symbol-Unnamed_224
Caption: Click here for additional data file
Genes (2398): A4GALT AAMDC AAR2 AARS1 ABCA3 ABCB6 ABCB9 ABCC5 ABCD1 ABCD3 ABCF3 ABHD17A ABHD4 ABHD5 ABHD6 ABHD8 ABI1 ABI3BP ACACA ACAD10 ACADL ACAT1 ACBD4 ACE ACKR3 ACLY ACOX3 ACSL5 ACSL6 ACSM5 ACTG2 ACTN3 ACTR10 ACTR1A ACTR3 ACTR3B ACTR8 ADAM17 ADAM23 ADAM30 ADAMTS6 ADAMTSL2 ADAMTSL3 ADAMTSL4 ADAP2 ADARB1 ADAT1 ADCK2 ADCY6 ADCY9 ADGRA3 ADGRL4 ADH1A ADH5 ADI1 ADM2 ADNP ADO AEN AFDN AFF1 AGA AGFG1 AGL AGO4 AGPAT4 AGPAT5 AGR2 AHCYL1 AHNAK AIRIM AK1 AK5 AKAP10 AKAP3 AKAP6 AKAP7 AKAP8 AKR1A1 AKR1C1 AKR1C3 ALDH18A1 ALDH1L1 ALDH5A1 ALDH6A1 ALG13 ALG5 ALOXE3 AMD1 AMDHD2 AMOT ANAPC15 ANAPC5 ANGPTL2 ANKEF1 ANKHD1 ANKRD10 ANKRD11 ANKRD17 ANKRD46 ANKRD49 ANO1 ANP32B ANP32E ANXA5 ANXA7 ANXA9 AOC2 AP2S1 AP3B2 AP4E1 AP4S1 APBB2 APEH API5 APOBR AQP3 AQP5 AQP9 AREG AREL1 ARFIP2 ARHGAP11A ARHGAP12 ARHGAP19 ARHGAP25 ARHGAP33 ARHGAP35 ARHGDIG ARHGEF15 ARHGEF2 ARHGEF7 ARID1A ARID4B ARID5B ARIH1 ARK2N ARL4C ARL6IP5 ARMC1 ARMCX4 ARPC1B ARPP21 ARSA ARSB ASAH1 ASAP3 ASCC2 ASF1A ASF1B ASGR1 ASIC2 ASL ASPH ASPN ATF3 ATF4 ATF6 ATF6B ATG13 ATG5 ATG9A ATIC ATM ATMIN ATN1 ATP10A ATP13A1 ATP1A2 ATP2B2 ATP2B3 ATP5IF1 ATP5MC1 ATP5MC2 ATP6V0A1 ATP6V0B ATP6V0D1 ATP6V0E2 ATP6V1D ATP6V1F ATP7A ATP8B4 ATPAF2 ATRNL1 AUNIP AURKA AVEN AVL9 AXL AZGP1 B3GALT2 B3GAT1 B3GNT3 B3GNT4 B4GALT7 B4GAT1 BAAT BAD BANF1 BANK1 BANP BAZ2B BBC3 BBLN BCAP29 BCAR3 BCAT2 BCKDK BDH1 BDH2 BEAN1 BECN1 BEST1 BHLHE40 BHLHE41 BIK BIRC2 BIRC5 BLCAP BMP2 BMP4 BMPR2 BMS1 BNC2 BNIP3L BOP1 BPGM BRAP BRD8 BRSK2 BSN BTG2 BTN2A1 BTN3A3 BUB1 BUB3 BUD23 BYSL BZW1 C10orf88 C17orf75 C1GALT1 C1QA C1orf159 C1orf216 C1orf50 C21orf91 C2CD2 C2orf42 C5AR1 CA4 CA6 CACNA1G CACNA1I CACNG2 CAD CADM1 CADM4 CALB2 CALCOCO1 CALCRL CALD1 CALM3 CALU CAMK1G CAMK2B CAMK2G CAMK2N1 CAMK4 CAMKMT CAMLG CAMTA2 CARD10 CARM1 CASC3 CASK CASKIN2 CASP10 CASP2 CASP4 CASP9 CASS4 CAVIN1 CAVIN2 CBFA2T2 CBLB CBLL1 CBS CBX1 CCDC106 CCDC121 CCDC134 CCDC177 CCDC22 CCDC51 CCDC59 CCDC81 CCDC92 CCDC93 CCIN CCL19 CCL2 CCL21 CCNA1 CCND1 CCNF CCNG1 CCNG2 CCNL1 CCNL2 CCP110 CCPG1 CCR2 CCR4 CCT2 CCT3 CCT4 CCT6A CCT7 CD151 CD19 CD320 CD34 CD36 CD3D CD44 CD55 CD59 CD68 CD93 CDA CDC123 CDC14A CDC20 CDC25A CDC27 CDC42BPB CDC7 CDCA4 CDH11 CDH20 CDH3 CDH5 CDIP1 CDK1 CDK14 CDK16 CDK18 CDK19 CDK20 CDK2AP2 CDK5 CDK5R1 CDK6 CDK7 CDKAL1 CDKL1 CDKL2 CDKL3 CDKN2B CDKN3 CDR2 CEBPD CEBPG CEBPZ CELSR1 CELSR2 CEMIP2 CEND1 CENPC CENPE CENPQ CEP104 CEP164 CEP68 CERK CES1 CFAP410 CFAP46 CFAP74 CHAD CHAF1A CHAF1B CHD5 CHEK2 CHERP CHKB CHM CHMP1A CHMP7 CHN1 CHORDC1 CHP1 CHPT1 CHRDL1 CHST1 CHSY1 CIAO2B CIAO3 CIDEC CIRBP CIRSR CISD1 CKAP2 CLCN6 CLCN7 CLDN5 CLDN8 CLDND1 CLEC10A CLEC11A CLEC16A CLEC5A CLIP1 CLIP4 CLK4 CLN5 CLN8 CLOCK CLPTM1 CLPX CLSTN1 CLTB CLTC CMA1 CMC2 CNGA1 CNNM4 CNOT4 CNP CNPY3 CNR2 CNTN2 CNTNAP1 COA1 COG4 COIL COL1A1 COL1A2 COL4A6 COL6A1 COL8A1 COL8A2 COL9A1 COLQ COMMD3 COMMD4 COMMD9 COMT COPE COPS7B COQ2 COQ3 COQ8A COQ9 CORO1B CORT COX11 COX17 COX6C COX7C COXFA4L2 CPLANE1 CPQ CPSF4 CPSF6 CPVL CREB3 CRHBP CRHR1 CRIP1 CRISP2 CRLF3 CRMP1 CRTAP CRTC1 CRYL1 CRYM CRYZ CSDC2 CSE1L CSF1 CSF2 CSF3 CSGALNACT1 CSNK1D CSNK1G1 CSNK2A2 CSRNP2 CSTB CTBP2 CTC1 CTNNAL1 CTNNB1 CTNNBL1 CTNS CTPS1 CTSF CTSK CTSL CUTA CUX2 CWC25 CWH43 CXADR CXCL2 CXCR2 CXCR4 CYB5R1 CYBA CYBRD1 CYFIP1 CYP1B1 CYP51A1 CYRIA CYTH1 DAB2 DACT1 DAD1 DAG1 DAPK1 DAPK3 DBF4 DBR1 DBT DCAF15 DCAF4 DCK DCLK2 DCP1A DCP2 DCPS DCTD DDB1 DDIT3 DDIT4 DDOST DDX10 DDX18 DDX19A DDX24 DDX3Y DDX46 DDX47 DDX54 DECR1 DELE1 DENND1C DENND3 DENR DESI1 DFFB DGKG DHCR7 DHFR DIMT1 DIO2 DIPK2B DIRAS2 DIS3 DKK1 DLG4 DLK2 DMAC2L DNAAF1 DNAAF2 DNAH17 DNAH7 DNAJB1 DNAJB12 DNAJB2 DNAJB4 DNAJB5 DNAJB9 DNAJC1 DNAJC15 DNAJC17 DNAJC7 DNASE1 DNMT1 DNPEP DNTTIP2 DOCK4 DOCK5 DOCK9 DOK5 DPY19L1 DRAM1 DROSHA DSCC1 DTL DTX3 DTYMK DUSP22 DUSP3 DUSP6 DUSP8 DXO DYNC1I2 DYNC1LI1 DYNLT3 DYRK3 EBAG9 EBNA1BP2 ECE1 ECHDC2 ECT2 EEF1A1 EEF1AKMT3 EFCAB11 EFCC1 EFHC1 EFL1 EFNA1 EFNB1 EFR3B EGFR EGLN1 EHD2 EHMT2 EIF1 EIF2AK3 EIF2B1 EIF2B2 EIF2B4 EIF2B5 EIF3D EIF3E EIF3L EIF4A3 EIF4EBP1 EIF4G3 EIF4H ELK1 ELK3 ELL ELMO3 ELOA ELOC ELP1 EMC2 EMC6 EMC7 EMC8 EML2 ENDOG ENPP2 ENTPD1 ENTPD4 ENTPD7 ENTREP2 EP300 EPB41L5 EPHB1 EPHB2 EPRS1 EPS8L1 ERAL1 ERAP2 ERC1 ERCC6L ERG28 ERH ERN1 ERO1A ERP44 ESM1 ETNPPL ETV1 ETV3 EVA1B EXOG EXOSC5 EXOSC9 EZH2 FABP6 FADD FADS1 FAH FAHD2A FAM107A FAM114A2 FAM117A FAM13A FAM149B1 FAM162A FAM169A FAM20B FAM222B FAM32A FAM3A FAM50A FANCG FAS FASTKD3 FAT4 FBL FBRS FBXL14 FBXL15 FBXO11 FBXO3 FCGBP FCGR2C FCHO1 FCRL2 FDPS FEM1B FEN1 FERMT2 FEZ1 FEZF2 FFAR3 FGD2 FGF14 FGFR2 FGFR3 FGR FH FHL5 FIG4 FJX1 FKBP14 FKBP15 FKBP2 FKBP3 FKBP9 FKRP FLCN FLNB FLOT2 FLT4 FNBP1 FNBP4 FOS FOSB FOXC2 FOXF1 FOXF2 FOXI1 FOXO4 FPGS FRMD4A FRMPD4 FRS2 FRS3 FRYL FSCN1 FSD1 FTL FUT3 FXR1 FXR2 FXYD1 FZD1 FZD2 FZD5 FZD7 FZD9 GAA GABARAPL1 GABBR1 GABPA GABPB1 GABRA2 GABRA4 GABRA5 GABRB1 GABRG3 GADD45A GADD45GIP1 GAL3ST4 GALNS GALNT2 GALT GAR1 GARRE1 GART GAS6 GATD3 GBF1 GBP1 GCDH GCFC2 GCK GCKR GCLC GDI2 GDPD5 GEM GEMIN2 GEMIN6 GFOD1 GFUS GID4 GIMAP6 GINS1 GINS2 GJA5 GJC1 GLI2 GLRX GLRX5 GLT8D1 GLT8D2 GMCL1 GMDS GMEB1 GNA13 GNA15 GNAO1 GNB2 GNB5 GNL3 GOLGA8H GOLGB1 GOLPH3 GON4L GORASP2 GOSR1 GOT2 GPATCH1 GPATCH8 GPBP1L1 GPC1 GPC3 GPER1 GPR176 GPR183 GPR3 GPR39 GPR87 GPRC5A GPRC5B GPT GPX7 GRB10 GRHL2 GRIA1 GRIK1 GRIK4 GRIN1 GRK4 GRK5 GRM1 GRM5 GRN GRPEL1 GRSF1 GSDMB GSK3B GSPT1 GSS GSTM4 GSTM5 GSTO1 GTF2H5 GTF3C1 GTF3C2 GTPBP4 GYG1 H1-2 H2AC6 H2AZ2 H2BC21 H2BC5 H2BC9 H3-3B HABP4 HACD1 HADH HADHA HARS2 HAT1 HAUS4 HBB HBP1 HDAC2 HDAC5 HDDC2 HDLBP HEATR3 HERC1 HERC6 HEXA HHEX HIF3A HIGD1B HIGD2A HINFP HIP1 HIPK2 HIPK3 HIRIP3 HK2 HLA-DOA HLA-DQB2 HLA-DRA HLA-F HLTF HMGB1 HMGCR HMGN1 HMGN2 HMMR HMOX1 HNMT HNRNPD HNRNPH1 HNRNPL HNRNPUL1 HOMER2 HOXA5 HOXA6 HOXC4 HOXC6 HOXD10 HPD HPF1 HPRT1 HPS4 HRAS HS2ST1 HS3ST1 HSBP1 HSD11B2 HSD17B14 HSPA14 HSPA1A HSPA2 HSPA4 HSPA4L HSPA6 HSPB3 HSPB6 HSPB8 HSPD1 HTATIP2 HTR1E HYOU1 IARS1 IBTK ICAM3 ICAM4 ICAM5 ICMT ID2 ID4 IDI1 IDUA IFFO1 IFIH1 IFIT3 IFNAR1 IFNGR1 IFT140 IFT22 IFT38 IFT46 IFT81 IGBP1 IGF2R IGFBP3 IGSF1 IK IKBKB IKBKE IL10RA IL11RA IL17B IL1B IL20RA IL23A IL24 IL33R IL36R IL6ST ILF3 ILK IMP3 IMPA1 IMPA2 IMPDH2 INPP1 INPP5K INSM1 INTS1 IPO5 IQSEC2 IRAK3 IRF4 IRF6 IRF9 IRS2 ISCA1 ISG15 ISYNA1 ITCH ITGA1 ITGA5 ITGA8 ITGB1BP1 ITGB2 ITGB3BP ITM2C ITPKB ITPR1 ITPR3 IZUMO4 JADE1 JADE2 JAK3 JARID2 JCAD JCHAIN JMJD6 JPH2 JPT1 JUN KARS1 KAT2B KATNIP KCNA1 KCNC1 KCND3 KCNG1 KCNJ2 KCNJ6 KCNJ8 KCNK12 KCNK15 KCNMB4 KCTD15 KCTD17 KCTD20 KCTD5 KCTD9 KDM4B KDM5A KDM5B KDM5C KDM6B KDM7A KDR KEAP1 KHDC4 KHDRBS1 KHDRBS2 KIAA0319 KIAA0513 KIF14 KIF23 KIF5C KIN KIT KITLG KLF3 KLF4 KLF8 KLF9 KLHDC3 KLHL21 KLHL24 KLHL29 KLK1 KLK10 KNOP1 KPNB1 KREMEN2 KRT10 KRT14 KRT37 KRT6B LAGE3 LAIR1 LAMA2 LAMB2 LAMTOR2 LANCL1 LAPTM4B LARP4B LBR LCN2 LCP1 LDB1 LDB2 LETMD1 LGALS8 LGALS9 LGMN LHFPL2 LHX2 LIF LIFR LILRA3 LILRB3 LILRB5 LIMD2 LLGL1 LMBR1L LMF2 LMNA LONP1 LPCAT4 LPL LRFN3 LRP1B LRP2BP LRRC2 LRRC32 LRRC47 LRRC59 LRRK1 LRRN2 LSM2 LSM3 LSM4 LSM5 LSM6 LSR LSS LTBR LTF LUC7L3 LY6D LY6G6C LY6H LY86 LY96 LYL1 LYN LYPD3 LYPLA2 LYRM1 LZTR1 MACO1 MAD2L1 MAGT1 MAK MAK16 MAL MALT1 MAMLD1 MAN2C1 MANF MAP1LC3B MAP1S MAP2K3 MAP2K5 MAP3K12 MAP3K13 MAP3K4 MAP3K6 MAPK13 MAPK8IP2 MAPKAP1 MAPKAPK2 MAPRE3 MARCKSL1 MARK2 MAST2 MATR3 MAU2 MBD1 MBNL2 MBTPS1 MCC MCFD2 MCL1 MCOLN1 MCOLN3 MCTS1 MCUR1 MDFIC MDH1 MDH2 MDM2 ME1 ME2 MEAF6 MED1 MED17 MED20 MED22 MED25 MED8 MED9 MEGF8 MEIS1 MELK MEPCE MET METTL16 METTL25B MEX3D MFAP3L MFAP4 MGAT3 MGAT4C MGLL MGST2 MGST3 MICA MICAL2 MICAL3 MICALL1 MID2 MIER2 MINDY1 MKI67 MKRN1 MKRN2 MMD MMP1 MMP9 MNAT1 MOAP1 MOB1A MOB3B MOCS1 MOK MON1B MON2 MORC2 MORF4L2 MOXD1 MPC2 MPG MPHOSPH10 MPHOSPH9 MPPED1 MPST MPV17 MPZL2 MR1 MRFAP1L1 MRPL16 MRPL17 MRPL23 MRPL3 MRPL4 MRPL46 MRPL57 MRPS16 MRPS30 MRPS33 MRPS35 MRPS7 MRTFA MRTO4 MS4A2 MSANTD2 MSMO1 MSRA MSRB2 MSX1 MTHFD2 MTOR MTSS1 MTSS2 MUC1 MUL1 MVB12B MX1 MYBL2 MYBPH MYCBP MYCBP2 MYCT1 MYDGF MYH10 MYH11 MYL5 MYLK3 MYO16 MYO1C MYO1D MYO5A MYO9A MYOF MYOM1 MYRIP MZF1 MZT2A N4BP2L1 NAA16 NABP2 NACAD NADK NAGK NAIP NALF2 NAP1L1 NAP1L2 NAPA NARF NAXD NBN NBR1 NCAM1 NCAPG2 NCOA3 NCOR2 NDC80 NDE1 NDFIP1 NDUFA3 NDUFAF3 NDUFB1 NDUFB11 NDUFB3 NDUFB4 NDUFV1 NEB NECAB2 NEK11 NEK2 NELFCD NELL2 NEMP1 NET1 NETO2 NEU1 NEU3 NEUROD2 NFATC2IP NFATC3 NFATC4 NFE2L3 NFIB NFIL3 NFKBIA NFKBIB NFKBIE NFYB NFYC NGFR NIP7 NIPA2 NIPSNAP2 NIPSNAP3B NIT2 NLGN3 NLRP3 NME4 NMRK1 NNT NOAZFP NOCT NOL12 NOP16 NOP2 NOP53 NOS3 NOSIP NOTCH1 NOTCH2 NOTCH4 NOVA2 NOX4 NPAT NPC2 NPEPL1 NPRL2 NR2C2 NR3C2 NRBP1 NRCAM NRDC NREP NRGN NRL NRP2 NRSN2 NSUN5 NSUN6 NT5DC3 NT5E NTRK3 NUCB2 NUDC NUDT1 NUDT3 NUP160 NUP205 NUP37 NUP85 NUSAP1 NVL NXF1 NXPH3 ODC1 ODR4 OFD1 OGFOD2 OGG1 OPCML OR12D2 OR12D3 ORAI3 ORC2 ORM1 OS9 OSBPL2 OSMR OSTM1 OVOL1 OXSR1 P2RX1 P4HA2 PACSIN3 PADI2 PAFAH1B1 PAFAH1B3 PAFAH2 PAK1 PAN2 PANK2 PANK3 PAPOLA PARG PARP1 PARP3 PATZ1 PAX8 PBK PBX1 PBX3 PBXIP1 PCDH17 PCDH7 PCDHB12 PCDHB3 PCGF3 PCK1 PCK2 PCLAF PCLO PCNX1 PCSK1 PCSK7 PCYOX1L PDE1B PDGFA PDHA1 PDIA5 PDIA6 PDK2 PDLIM1 PDLIM2 PDLIM7 PDPN PDSS1 PDXK PDYN PDZD7 PEBP1 PEG3 PELI2 PELO PENK PEX10 PEX11A PEX11B PEX5L PEX7 PFAS PFKFB3 PFKL PFKP PGAM1 PGAP2 PGD PGGHG PGM1 PHB1 PHF1 PHF24 PHGDH PHKG2 PHYH PHYHIP PI4K2A PIBF1 PIEZO1 PIEZO2 PIGB PIGF PIGG PIGL PIK3C2A PIK3C2G PIK3IP1 PIK3R3 PIK3R4 PIK3R5 PILRB PIN1 PINK1 PISD PKD1 PKIG PKN2 PKP3 PLA2G15 PLA2G2A PLA2G4C PLA2G6 PLA2G7 PLA2R1 PLAG1 PLAT PLAU PLCB3 PLCD1 PLEKHA2 PLEKHA4 PLEKHG3 PLEKHJ1 PLEKHO1 PLIN1 PLIN3 PLK1 PLOD3 PLPBP PLS1 PLSCR1 PLSCR3 PLVAP PLXNA1 PMP2 PMPCA PMS1 PNMA1 PNOC PNPLA3 POF1B POFUT1 POLA1 POLA2 POLD2 POLD4 POLDIP2 POLE2 POLR2C POLR2D POLR2I POLR2K POLR3D POLR3K POMGNT1 POMP POP5 POSTN POT1 POU2F1 PPARA PPCDC PPCS PPFIA4 PPIA PPIC PPIG PPIH PPIP5K1 PPM1G PPOX PPP1CB PPP1CC PPP1R13B PPP1R14B PPP1R16B PPP1R37 PPP1R3A PPP2CA PPP2R2A PPP3CC PPP4R2 PPP6R3 PRC1 PRDM1 PRDX3 PRDX4 PREB PRELID3A PREP PRIM1 PRKAB2 PRKAR1B PRKCI PRKCQ PRKCZ PRKD2 PRMT2IP PRMT5 PROX1 PRP4K PRPF18 PRPF39 PRPH2 PRPS2 PRR15L PRR36 PRR5L PRRX1 PRSS12 PRSS21 PRSS23 PSAT1 PSMA4 PSMC4 PSMD1 PSMD7 PSME2 PSME4 PSMG1 PTCD2 PTCD3 PTCH2 PTGER2 PTGES PTGIR PTGS2 PTOV1 PTP4A1 PTP4A2 PTPN1 PTPRH PTPRK PTPRO PTPRU PTTG1 PURA PUS7 PWP2 PXMP2 PXN PYROXD1 QDPR QKI R3HCC1 R3HCC1L RAB11B RAB11FIP1 RAB11FIP2 RAB11FIP5 RAB21 RAB31 RAB35 RAB36 RAB3A RAB3D RAB40B RAB4A RAB4B RAB5B RAB5C RAB5IF RAB6B RAB7A RABGAP1 RACGAP1 RAD21 RAD50 RAD52 RADX RAF1 RAI2 RANBP1 RAP1A RAP1GAP RAP1GAP2 RARG RARRES1 RASAL1 RASAL2 RASL10A RASSF2 RBBP4 RBFOX2 RBKS RBM10 RBM15 RBM15B RBM25 RBM28 RBM41 RBM5 RBM6 RBM8A RBP4 RBPMS RCBTB2 RCN1 RCN2 REEP2 REEP4 REEP5 RELB RESF1 REV3L REX1BD RFNG RFWD3 RGCC RGN RGS1 RGS16 RGS19 RGS3 RGS4 RGS5 RHBDD3 RHOA RHOG RIC8A RIGI RIMBP2 RIMS1 RIN2 RIPK1 RLIG1 RMC1 RMDN1 RND1 RND2 RNF103 RNF11 RNF115 RNF141 RNF19A RNF19B RNF2 RNF220 RNF44 RNF6 RNMT ROBO4 ROCK2 ROR2 RPA2 RPA3 RPAP1 RPAP2 RPE RPH3AL RPL10 RPL11 RPL14 RPL26 RPL29 RPL31 RPL32 RPL35A RPL36AL RPL39L RPL4 RPL41 RPL5 RPL6 RPL7A RPP30 RPRD1A RPS12 RPS15A RPS16 RPS19 RPS27A RPS6KA1 RPS6KA2 RPS6KA5 RPS6KA6 RPS6KB1 RPS6KB2 RPS7 RRN3 RRP1B RRP9 RTCB RTL8A RTL8C RTP4 RTRAF RUBCN RUVBL2 RWDD2B RXRB S100A2 S100A4 S1PR1 S1PR5 SAC3D1 SACS SAMD4B SAP18 SAP30BP SAR1B SATB1 SBF1 SC5D SCAMP2 SCARB1 SCARF1 SCN3A SCN4A SCN8A SCNN1B SCNN1D SCP2 SCRG1 SCRN3 SDF2L1 SDF4 SDHC SDR39U1 SEC23IP SEC24D SECTM1 SEH1L SELENBP1 SELL SEMA4A SEMA4D SEMA4G SENP7 SERBP1 SERPINB13 SERPINB6 SERPINH1 SESN1 SETD6 SEZ6L SF3B3 SFMBT1 SFPQ SFXN1 SFXN3 SGCB SGCD SH3BP2 SH3BP5 SH3GL2 SH3GL3 SH3TC2 SHCBP1 SHFL SHLD2 SHMT1 SHMT2 SHOC2 SHQ1 SIDT2 SIGLEC9 SIRT5 SKIC8 SKP1 SLAMF7 SLC11A1 SLC12A8 SLC12A9 SLC13A3 SLC14A1 SLC19A2 SLC1A3 SLC1A4 SLC24A1 SLC25A10 SLC25A11 SLC25A17 SLC25A37 SLC25A4 SLC25A44 SLC27A2 SLC28A3 SLC2A4RG SLC2A6 SLC2A9 SLC31A2 SLC35D1 SLC35D2 SLC35E2B SLC37A4 SLC39A6 SLC3A2 SLC43A3 SLC44A4 SLC48A1 SLC4A1AP SLC4A2 SLC4A3 SLC52A1 SLC6A9 SLC7A4 SLC8A2 SLC9A1 SLC9A2 SLCO4A1 SLFN12 SLIRP SLPI SMAD2 SMAD3 SMARCA2 SMARCD1 SMARCE1 SMC4 SMG5 SMG9 SMTN SNAP25 SNAPC2 SNAPC4 SNCB SNF8 SNIP1 SNRNP35 SNRPB2 SNRPD1 SNRPF SNU13 SNW1 SNX10 SNX11 SNX13 SNX6 SOAT1 SOCS2 SOD3 SON SORD SOWAHC SOX13 SOX17 SOX3 SP100 SPAG4 SPAG7 SPATA7 SPATS2L SPDEF SPDL1 SPG21 SPHK2 SPI1 SPINT2 SPP1 SPRY2 SPTAN1 SPTLC2 SPTSSA SQOR SRC SREBF2 SRGAP3 SRM SRP54 SRP72 SRPRB SRSF3 SRSF7 SS18 SS18L1 SSBP1 SSBP2 SSR1 SSX7 ST3GAL5 ST6GALNAC2 ST7 ST8SIA3 STAG1 STAG3 STAMBP STAP2 STARD5 STAT1 STAT5B STC2 STEAP1 STEAP1B STIM1 STIMATE STK10 STK17A STK17B STK38L STMN1 STMN2 STOM STON1 STRAP STX10 STX1A STXBP1 STXBP5L SUB1 SULF1 SULT1A2 SULT1B1 SULT2B1 SULT4A1 SUN2 SUPT16H SUPT20H SUPT4H1 SUPV3L1 SUSD4 SUSD6 SUV39H1 SUV39H2 SYF2 SYK SYNCRIP SYNDIG1 SYNE2 SYNGR3 SYNPO SYNRG SYT13 SYT5 TACC3 TAF13 TAF1A TAF1C TAF6L TAL1 TANC2 TARS1 TAS2R16 TATDN2 TAX1BP1 TBC1D16 TBC1D22A TBC1D4 TBCD TBP TBPL1 TBR1 TBX5 TBXA2R TCAF1 TCEA2 TCF25 TCF7L2 TCFL5 TCIM TCIRG1 TCN1 TCP1 TCTN1 TDP1 TDRKH TEAD1 TEAD4 TEF TEK TERF2 TERF2IP TERT TESK1 TEX14 TF TFAP2C TFB2M TFE3 TFG TFR2 TGM1 TGM3 THADA THAP11 THBS3 THNSL1 THOC7 THSD7A TIAL1 TIAM1 TIGAR TIMM17B TIMM22 TIMM50 TIMP2 TINF2 TIPIN TJP3 TK1 TK2 TKT TLE1 TLE5 TLL2 TLR3 TLR8 TM4SF1 TM7SF2 TMBIM4 TMC6 TMCC1 TMCO6 TMED10 TMED2 TMEM100 TMEM109 TMEM134 TMEM140 TMEM168 TMEM214 TMEM258 TMEM260 TMEM35A TMEM40 TMEM50A TMEM50B TMEM53 TMEM59 TMEM59L TMEM70 TMEM87A TMEM8B TMF1 TMPO TMUB2 TNC TNFAIP6 TNFRSF10D TNFRSF11A TNFRSF14 TNFRSF21 TNFRSF9 TNFSF14 TNFSF9 TNIP2 TNN TNNI3K TNNT2 TNS4 TOMM34 TOMM70 TOP2A TOR3A TOX4 TP53BP1 TP63 TP73 TPCN1 TPD52 TPM1 TPP2 TPPP TPSB2 TPST2 TPX2 TRABD TRADD TRAK2 TRAM2 TRANK1 TRAPPC12 TRAPPC14 TREM1 TRHDE TRIAP1 TRIB2 TRIM14 TRIM26 TRIM28 TRIM36 TRIM37 TRIM45 TRIM62 TRIP12 TRIP13 TRMT61A TRMU TROAP TRPC6 TRPM1 TRPM4 TRPV4 TRRAP TSC22D3 TSHZ2 TSKS TSKU TSPAN12 TSPAN14 TSPAN6 TSPAN8 TSPO TSPYL2 TSPYL4 TSPYL5 TSR1 TST TTC12 TTC22 TTC4 TTC9 TTLL12 TTYH1 TUBA8 TUBB2A TUBB3 TUFM TUFT1 TULP3 TXNL4A TXNRD2 TYRO3 U2SURP UBA1 UBA7 UBAP1 UBAP2L UBE2C UBE2D2 UBE2D4 UBE2K UBE2M UBE2S UBE3C UBE4B UBFD1 UBL3 UBL4A UBQLN2 UBR7 UBTF UBXN6 UCHL3 UGP2 ULBP2 ULK1 UNC13A UNC5B UNC5C UPF3A UROS USB1 USF2 USP1 USP11 USP12 USP14 USP15 USP18 USP32 USP33 USP6NL USP7 USP8 UTP11 UTP14A UVRAG VAMP1 VANGL1 VAPB VARS1 VASP VAV3 VCAN VCP VCPIP1 VDAC1 VPS11 VPS35 VPS41 VPS52 VSIG4 VWA8 WAPL WARS1 WASHC3 WASHC5 WASL WBP2 WDR1 WDR12 WDR13 WDR19 WDR33 WDR37 WDR41 WDR43 WDR44 WDR45 WDR46 WDR47 WDR55 WDR59 WDR62 WDR7 WDR73 WDR76 WDR77 WDR82 WDTC1 WIF1 WIPI1 WNT11 WNT5A WNT7A WSB2 XBP1 XPO1 XPO7 XPOT XRCC5 XRCC6 YAP1 YIF1A YIPF1 YIPF2 YIPF3 YIPF4 YIPF5 YJU2 YPEL5 YTHDF2 YTHDF3 YWHAB YY1 YY1AP1 ZBED8 ZBP1 ZBTB11 ZBTB22 ZBTB43 ZBTB6 ZCCHC14 ZCWPW1 ZDHHC11 ZER1 ZFHX2 ZFP2 ZFP36 ZFP37 ZFP69B ZFYVE9 ZKSCAN5 ZKSCAN8 ZMAT4 ZMPSTE24 ZMYND11 ZNF106 ZNF112 ZNF12 ZNF146 ZNF154 ZNF200 ZNF215 ZNF225 ZNF234 ZNF235 ZNF239 ZNF250 ZNF253 ZNF263 ZNF276 ZNF280B ZNF280D ZNF282 ZNF318 ZNF329 ZNF334 ZNF343 ZNF354A ZNF394 ZNF423 ZNF428 ZNF430 ZNF44 ZNF440 ZNF442 ZNF45 ZNF451 ZNF506 ZNF510 ZNF518A ZNF550 ZNF551 ZNF557 ZNF576 ZNF589 ZNF606 ZNF609 ZNF623 ZNF669 ZNF675 ZNF688 ZNF696 ZNF74 ZNF770 ZNF862 ZNHIT2 ZPR1 ZSCAN31 ZZZ3
